Paper: PMC7493625
Gene lists read by software from the paper's tables and supplementary files (Rummagene). Names were converted to human gene symbols, whatever the organism studied; row order is not kept.

Column: Table_1.DOCX-0-Down-represented_after_CA_IX_silencing_3
Caption: over-represented and 21 were under-represented after CA IX knockdown (Figure 1A, Figures S1A,B, S2A, **Table S1**)  Click here for additional data file
Genes (12): ALDOA ANXA2 ERP29 GCHFR LDHA P4HA1 PGAM1 PGK1 PGM3 PRDX6 SPAG1 TYRP1

Column: Table_1.DOCX-0-Down-represented_after_CA_IX_silencing_4
Caption: over-represented and 21 were under-represented after CA IX knockdown (Figure 1A, Figures S1A,B, S2A, **Table S1**)  Click here for additional data file
Genes (16): ALDOA ANXA2 CTSB ENO1 ERP29 GCHFR HSPD1 LDHA P4HA1 PFN1 PGAM1 PGK1 PGM3 PRDX6 RPLP0 TPI1

Column: Table_1.DOCX-1-Over-represented_after_CA_IX_silencing_5
Caption: over-represented and 21 were under-represented after CA IX knockdown (Figure 1A, Figures S1A,B, S2A, **Table S1**)  Click here for additional data file
Genes (10): ANXA5 EIF4A1 HARS1 HNRNPH1 HSPA8 HSPA9 NDRG1 PFN1 SOD2 UQCRC1
